Gene lists read by software from the paper's tables and supplementary files (Rummagene). Names were converted to human gene symbols, whatever the organism studied; row order is not kept.

Genes (19): PTGS2, ZNF726, TMPO, P2RY2, KDM7A, H2AX, CENPN, TUBA1B, SYNE3, NKD1, ALDH2, TUBA1C, ATXN1, EDIL3, WDR62, SOX4, LRFN5, SAMD11, KIF22
Column: v1.xml-Table_1-PCG

Paper: PMC5881588
